Paper: PMC12775477
Source: Rummagene, which extracts columns of genes from supplementary tables. Genes are given as human symbols even where the study used another organism, and not in the table's order.

Column: 41467_2025_66803_MOESM4_ESM.xlsx-Figure2C-Gene
Genes (12): BRAF CDKN2A EGFR FAT1 KEAP1 KRAS NFE2L2 NOTCH1 RBM10 SMARCA4 STK11 TP53
